Paper: PMC10827257
Source: Rummagene, which extracts columns of genes from supplementary tables. Genes are given as human symbols even where the study used another organism, and not in the table's order.

Column: media-1.pdf-3-Unnamed_0
Genes (35): RAB40B, RAB26, RAB35, RAB30, RAB3A, RAB3D, RAB37, RAB5B, RAB21, RAB27B, RAB15, RAB18, RAB4A, RAB2B, RAB40C, RAB3B, RAB13, RAB34, RAB25, RAB6A, RAB5C, RAB8B, RAB20, RAB42, RAB1B, RAB8A, RAB12, RAB31, RAB38, RAB10, RAB11A, RAB4B, RAB27A, RAB39A, RAB11B

Column: media-1.pdf-4-RAB1A
Genes (24): RAB24, RAB17, RAB33B, RAB41, RAB40A, RAB2A, RAB44, RAB7A, RAB36, RAB39B, RAB32, RAB22A, RAB23, RAB33A, RAB9B, RAB19, RAB28, RAB43, RAB3C, RAB6C, RAB5A, RAB14, RAB9A, RAB6B

Column: media-1.pdf-5-Gene
Genes (14): RAB36, RAB17, RAB26, RAB3B, RAB8B, RAB32, RAB27A, RAB38, RAB6B, RAB37, RAB12, RAB28, RAB40B, RAB24
